Paper: PMC7515473
Source: Rummagene, which extracts columns of genes from supplementary tables. Genes are given as human symbols even where the study used another organism, and not in the table's order.

Column: cir-142-1279-s005.xlsx-Data_file_S4-gene
Genes (917): ABHD16A, ABI3, ABLIM1, ABRACL, ACAA2, ACIN1, ACOT7, ACTB, ACTG1, ACTN1, ACTN2, ADD3, ADGRE5, ADIPOR1, AEBP2, AGTRAP, AHNAK, AK2, AKAP13, AKAP9, ALDOA, ALYREF, ANAPC13, ANAPC16, ANAPC5, ANKRD12, ANP32B, ANP32E, ANXA11, ANXA2, ANXA5, ANXA6, AP2M1, AP2S1, AP3S1, AQP11, AQP3, ARF3, ARF5, ARF6, ARFGAP2, ARHGAP45, ARHGDIA, ARHGDIB, ARL1, ARL2BP, ARL4C, ARL6IP1, ARPC1B, ARPC2, ARPC3, ARPC5, ARPP19, ARPP21, ASS1, ATF4, ATOX1, ATP2B1, ATP2B4, ATP5F1A, ATP5F1B, ATP5F1C, ATP5IF1, ATP5MC3, ATP5MF, ATP5MK, ATP5PO, ATP6AP2, ATP6V0B, ATP6V0E1, ATP6V1G1, ATXN10, AVL9, AVPI1, B2M, B4GALT1, BAG1, BAG6, BAZ1A, BCAS2, BCL11B, BCL2, BHLHE40, BIN2, BLK, BRD7, BSCL2, BTF3L4, BTG2, BUD31, BZW1, BZW2, CAB39, CALR, CAMK2N1, CAMK4, CAPG, CAPNS1, CAPRIN1, CBL, CBX1, CBX3, CCDC12, CCL5, CCND3, CCNT1, CCR2, CCR7, CCR9, CCT4, CCT5, CCT7, CCT8, CD163L1, CD164, CD24, CD247, CD27, CD3E, CD3G, CD44, CD48, CD52, CD6, CD81, CD82, CD84, CD8B, CDC37, CDC42, CDK2AP2, CDK4, CDK6, CDKN1A, CDKN1B, CDV3, CEBPB, CEBPZ, CELF1, CERK, CERS2, CERS4, CFDP1, CFL1, CHCHD2, CHMP1A, CHORDC1, CISD2, CISH, CKB, CLCN3, CLIC1, CMTM7, CNN2, CNN3, CNOT2, CNOT8, COA3, COPB1, CORO2A, COTL1, COX17, COX5A, COX6A1, COX6B1, COX6C, COX7A2, COX7A2L, COX7C, COX8A, COXFA4, CPSF6, CRBN, CREM, CRIP1, CRLF3, CSNK1A1, CSNK1D, CSNK2A1, CST3, CST7, CSTB, CTNNBL1, CTSD, CTSS, CTSW, CUX1, CWC25, CXCR3, CXCR4, CXCR6, CYB5A, CYBA, CYCS, CYTIP, DAD1, DAP, DAP3, DAPL1, DCTN3, DDB1, DDIT4, DDRGK1, DDX39B, DDX3X, DESI1, DGAT1, DGKA, DGKZ, DIAPH1, DKKL1, DNAJA1, DNAJC15, DNAJC3, DNAJC5, DNAJC7, DNTT, DOCK2, DOK2, DROSHA, DTYMK, DUSP1, DUSP10, DUSP2, DUSP5, DUT, DYNLL1, EDEM1, EDF1, EEF1B2, EEF1G, EFHD2, EIF1B, EIF3G, EIF4A1, EIF4A3, EIF4E, EIF4G2, EIF4H, EIF5A, EIF5B, ELAVL1, ELK3, ELOB, EMB, EMP3, ENDOU, ENSA, EPRS1, EPSTI1, ERGIC3, ERH, ERO1A, ERP29, ETNK1, ETS1, EVI2A, EVL, EWSR1, EZR, F2R, FAF1, FAM110A, FAM133B, FASLG, FERMT3, FGFR1OP2, FGL2, FKBP1A, FKBP2, FKBP3, FKBP5, FOS, FOSB, FOSL2, FOXN3, FOXP1, FRAT2, FTH1, FUBP1, FURIN, FUS, FXYD5, FYB1, FYN, GABARAP, GABARAPL2, GABBR1, GADD45A, GADD45B, GAPDH, GCH1, GDI2, GET3, GGNBP2, GIMAP4, GIMAP5, GIMAP6, GIMAP7, GLE1, GLIPR1, GLIPR2, GLRX3, GMFG, GNA13, GNAS, GNB1, GNB2, GNG2, GPATCH8, GPCPD1, GPR183, GPR65, GPSM3, GPX1, GPX4, GRAMD1A, GRAMD2B, GRPEL1, GSN, GSPT1, GTF2E2, GZMK, H2AC25, H2AZ1, H2AZ2, H3-3A, H3-3B, HADHB, HCST, HDAC2, HDLBP, HERPUD1, HES1, HIBADH, HIF1A, HILPDA, HINT1, HK2, HMG20B, HMGB1, HMGB2, HMGN1, HMGN2, HNRNPA1, HNRNPA2B1, HNRNPAB, HNRNPC, HNRNPF, HNRNPK, HNRNPL, HNRNPM, HOPX, HSP90AA1, HSP90AB1, HSP90B1, HSPA14, HSPA5, HSPA8, HSPE1, HSPH1, ICOS, ID2, ID3, IER5, IFNGR1, IFNGR2, IFRD1, IGFBP4, IKZF1, IKZF3, IL17RE, IL18R1, IL1R1, IL2RB, IL4R, IL6R, IL7R, ILF2, IMPA1, IMPDH2, IQGAP1, IRAG2, IRAK2, IRF9, ITGA4, ITGAL, ITGB1, ITGB2, ITGB7, ITM2A, ITM2B, ITM2C, ITPKB, IVNS1ABP, JAML, JARID2, JMJD1C, JUN, JUNB, JUND, KCNK1, KIF5B, KLF2, KLF3, KLRD1, KLRK1, KRTCAP2, LAMP1, LAMTOR1, LAPTM5, LAT, LCK, LCP1, LDHB, LEF1, LGALS1, LIMD2, LMAN2L, LMNA, LMO4, LONP2, LPXN, LRRC58, LSM1, LSM4, LSP1, LTB, LTB4R, LUC7L3, LY6D, LY6E, LY6G5B, LY6S, LZTFL1, M6PR, MACROH2A1, MADD, MAF, MAFF, MANF, MARCKS, MARCKSL1, MATR3, MBNL1, MCUR1, MDFIC, METAP2, MFF, MGAT5, MIER1, MIF4GD, MKNK2, MKRN1, MOB4, MORF4L1, MORF4L2, MRPL58, MRPS5, MTF2, MXD1, MXD4, MYB, MYH9, MYL10, MYL12A, MYL6, NABP1, NCK1, NCOR1, NDFIP1, NDUFA1, NDUFA13, NDUFAB1, NDUFB10, NDUFB6, NDUFB8, NDUFC1, NDUFS2, NDUFS4, NDUFS5, NDUFS6, NEDD8, NEURL3, NFIL3, NFKB1, NFKBIA, NFKBIE, NHERF1, NIBAN1, NIFK, NINJ1, NIPBL, NISCH, NKG7, NOL7, NOLC1, NONO, NOP53, NOTCH1, NPC2, NPM1, NPM3, NR4A1, NR4A2, NRIP1, NRP1, NTAN1, NUCB1, NUCKS1, NUDT4, OAZ1, ODC1, OGT, OLA1, ORAI1, OSBPL3, OST4, OSTF1, PAG1, PAICS, PAIP2, PARK7, PATZ1, PCBP1, PCBP2, PDAP1, PDCD1, PDCD6, PDE4D, PDIA3, PDIA4, PDIA6, PDK1, PFDN5, PFN1, PGLS, PHF5A, PHGDH, PI4K2A, PIK3IP1, PIM1, PIN1, PITPNA, PKM, PKN2, PKP3, PLAAT3, PLD3, PLIN2, PLP2, PODNL1, PPDPF, PPIB, PPIG, PPP1CB, PPP1R11, PPP1R12A, PPP1R15A, PPP1R18, PPP2CA, PPP3R1, PPT1, PPT2, PQBP1, PRDX2, PRDX6, PRELID2, PREX1, PRKAR1A, PRPF38B, PRPF40A, PRR13, PRR7, PSAP, PSMA5, PSMA6, PSMB2, PSMB4, PSMB7, PSMC3, PSMC4, PSMC5, PSMC6, PSMD3, PSMD8, PTEN, PTMA, PTMS, PTPN22, PTPRC, PTPRCAP, PTTG1, PUF60, PUM1, PXDC1, RAB8B, RABGGTB, RAC2, RACK1, RALGPS2, RALY, RAMP1, RAMP3, RANBP1, RAP1A, RAPGEF6, RARG, RASAL3, RASGRP1, RASGRP2, RB1CC1, RBBP4, RBM3, RBM39, RBM42, RBPMS2, RCSD1, REEP5, RELB, RER1, REXO2, RFTN1, RGCC, RGS1, RGS10, RHOH, RILPL2, RINL, RLN3, RMND5A, RNASEH2C, RNF114, RNF138, RNF4, RNH1, RORA, RORC, RPL10, RPL10A, RPL11, RPL12, RPL13, RPL14, RPL15, RPL17, RPL18, RPL18A, RPL19, RPL21, RPL22L1, RPL23, RPL26, RPL27A, RPL28, RPL3, RPL30, RPL31, RPL32, RPL34, RPL35, RPL35A, RPL36A, RPL37, RPL37A, RPL38, RPL39, RPL5, RPL6, RPL7, RPL8, RPL9, RPLP0, RPLP1, RPLP2, RPS10, RPS12, RPS13, RPS14, RPS15, RPS15A, RPS16, RPS17, RPS18, RPS19, RPS2, RPS20, RPS21, RPS23, RPS24, RPS25, RPS26, RPS27, RPS27A, RPS27L, RPS28, RPS29, RPS3, RPS4X, RPS5, RPS6, RPS7, RPS8, RPS9, RSF1, RSL24D1, RSRP1, RTN3, RUNX1, RUNX3, S100A10, S100A11, S100A13, S100A4, S100A6, S1PR1, S1PR4, SAMHD1, SAMSN1, SATB1, SCD5, SDF2L1, SDF4, SEC11C, SELENOP, SELENOW, SELL, SELPLG, SENP6, SERF2, SERINC3, SERPINB9, SF3B2, SF3B3, SFPQ, SH2D1A, SH2D2A, SH3BGRL3, SH3BP1, SHISA5, SIK1, SIN3B, SIPA1, SIRT2, SKIL, SKP1, SLA, SLA2, SLC16A6, SLC25A4, SLC25A5, SLC3A2, SLTM, SMAP1, SMARCA4, SMARCD2, SMARCE1, SMC4, SMCO4, SMDT1, SMIM10L1, SMOX, SMPDL3A, SNRPE, SNU13, SNX18, SNX2, SNX3, SOCS1, SON, SOX4, SPINT2, SPTSSA, SRA1, SRGN, SRP72, SRP9, SRPK2, SRSF1, SRSF11, SRSF3, SRSF5, SRSF6, SSB, SSBP2, SSBP3, SSBP4, SSR4, ST3GAL6, ST6GALNAC3, STAT1, STAT4, STAT5B, STK24, STMN1, STRN3, STX16, STX5, STX8, SUDS3, SURF4, SWT1, SYNCRIP, TAF10, TAF1D, TAF5L, TAGLN2, TAP2, TASP1, TATDN2, TCF12, TCF3, TCF7, TCOF1, TGFB1, THEMIS, THOC2, THOC7, THY1, TIA1, TLE5, TMA7, TMBIM4, TMCO1, TMED10, TMED2, TMED3, TMED7, TMED9, TMEM123, TMEM154, TMEM176A, TMEM176B, TMEM242, TMEM256, TMEM64, TMPO, TMSB4X, TNF, TNFAIP3, TNFRSF18, TNFRSF1B, TNFSF11, TOB2, TOP1, TOP2B, TOX, TPM3, TPM4, TPRG1L, TRAF1, TRAF4, TRAPPC3, TRAPPC6A, TRIM28, TRPC4AP, TSC22D3, TSNAX, TSPAN13, TSPAN32, TSPO, TSPYL1, TTC3, TUBA1B, TUBB, TUBB2A, TXK, TXN, TXNDC17, U2AF1, UBALD2, UBB, UBC, UBE2E1, UBE2E3, UBE2J2, UBE2N, UBE2R2, UBE2S, UBL3, UBL5, UBN2, UBTF, UCHL5, UCK2, UCP2, UHRF2, UQCR11, USE1, UTP11, VAMP8, VASP, VCP, VDAC1, VIM, VPS4B, VSIR, WBP11, WDR1, WDR83OS, WIPF1, WLS, WNK1, XRCC6, YBX1, YEATS4, YWHAE, YWHAQ, YY1, ZAP70, ZBTB16, ZC3H12A, ZC3HAV1, ZFP36L1, ZFP36L2, ZMIZ1, ZYX
